Source: Rummagene, which extracts columns of genes from supplementary tables. Genes are given as human symbols even where the study used another organism, and not in the table's order.

Genes (75): SAA4, CD5L, APOC1, FETUB, APOD, XPNPEP1, AZGP1, VWF, APOF, AMBP, A1BG, ERVMER34-1, PROS1, ITIH2, ITIH1, APOL1, ITIH4, KLKB1, SERPINF1, CRP, LBP, CFHR1, CD14, C1QC, SAA1, C2, C1S, SLC25A6, SAA2, C1R, PROZ, THRB, APOA2, SERPINF2, ECM1, ITIH3, HBD, CYP21A2, CFB, C4BPB, PI16, SHBG, MRS2, HABP2, APOC3, F13B, APOB, C1QB, IGFBP3, CFHR2, APOE, AHSG, C1QA, APOM, HGFAC, LUM, FCN3, SCN2A, SELENOP, ORM1, APOA1, FBLN1, HBB, KNG1, PPBP, SERPINA1, APOC2, APOH, GPX3, CPN2, LCAT, C1RL, PON1, SERPINA3, ATRN
Column: 12967_2015_668_MOESM1_ESM.xlsx-Table_S2-Table_S2_Serum_proteins_quantified_in_analyzed_groups

Genes (128): ZNF749, C8G, C2, FCN3, CFI, APOD, C1RL, GPLD1, SAA2, C1S, CST3, APOA1, MST1, SAA1, TTR, KNG1, C5, IGFBP3, PI16, SELENOP, SERPINA3, SERPIND1, HBD, HABP2, APOH, CA1, SERPINA6, C3, C1QA, CFB, CFHR2, ATRN, SERPINA1, SERPINF1, SHBG, SERPINC1, GPX3, IGFALS, PLG, C1R, GSN, HPX, LGALS3BP, PGLYRP2, ECM1, AHSG, C1QC, FETUB, ORM1, RBP4, HBB, ITIH2, APOB, C8A, ITIH3, HBA1, CD5L, APOC1, HPR, FGA, CFP, VWF, APOE, APOC2, ITIH4, KLKB1, PROZ, C4BPB, LBP, THBS1, APCS, APOF, APOL1, CD14, F13B, CFH, PON1, SERPING1, A1BG, LCAT, HGFAC, F9, AZGP1, C9, ANG, SERPINA4, GC, A2M, VTN, ORM2, SAA4, LRG1, CPN1, PF4, FBLN1, CPN2, ALB, APOM, AGT, APOC3, B2M, ITIH1, AMBP, SERPINA7, LUM, CP, ADIPOQ, C4A, CLU, CRP, AFM, F5, HP, S100A9, C1QB, CPB2, SERPINF2, F2, C7, C6, LRR1, APOA2, C8B, F12, F10, PPBP, PROS1, CFHR1
Column: 12967_2015_668_MOESM1_ESM.xlsx-Table_S2-Unnamed_3

Genes (28): ORM1, A1BG, MRS2, APOA1, C2, ITIH1, SAA2, ITIH3, APOC3, SAA1, ERVMER34-1, SCN2A, APOF, FN1, C1S, HBB, SERPINA1, SHBG, APOA2, CYP21A2, CRP, HBD, CD14, APOE, CFB, SERPINA3, LBP, APOC1
Column: 12967_2015_668_MOESM1_ESM.xlsx-Table_S3-Table_S3_Serum_proteins_whose_levels_differentiated_healthy_controls_and_different_groups_of_patients_with_stomach_cancer

Genes (49): SERPINA6, SAA2, C4A, LGALS3BP, CP, LBP, CA1, APOA1, CD14, LRG1, C4B, SERPINA3, PGLYRP2, ITIH1, ORM1, SAA1, CFB, HBA1, HBB, SHBG, APOF, AFM, SERPINA1, C5, SERPING1, A1BG, APOE, SERPINA7, C9, C8G, FN1, HBD, APOC1, VTN, ITIH3, HPX, GC, CFP, ADIPOQ, APOA2, C1S, S100A9, ORM2, C6, HP, CRP, ANG, C2, APOC3
Column: 12967_2015_668_MOESM1_ESM.xlsx-Table_S3-Unnamed_3

Genes (13): PON1, APOM, SLC25A6, PPBP, CYP21A2, PROZ, SELENOP, APOA1, HGFAC, CFHR1, CRP, AHSG, GPX3
Column: 12967_2015_668_MOESM1_ESM.xlsx-Table_S4-Table_S3_Serum_proteins_with_different_levels_in_different_groups_of_patients_with_stomach_cancer

Genes (20): SERPING1, HGFAC, SERPINC1, CRP, ANG, GC, PON1, THBS1, SELENOP, PROZ, PPBP, GPX3, TF, AHSG, CFHR1, MST1, PF4, CA1, APOA1, APOM
Column: 12967_2015_668_MOESM1_ESM.xlsx-Table_S4-Unnamed_3

Genes (35): SELENOP, SAA1, HBB, ITIH3, C1S, CYP21A2, APOC1, APOE, PON1, APOM, CFB, CFHR1, ERVMER34-1, SERPINA1, MRS2, PROZ, SERPINA3, LBP, PPBP, HGFAC, SAA2, CRP, APOA1, HBD, SCN2A, CD14, ITIH1, ORM1, APOF, A1BG, C2, SHBG, GPX3, APOC3, AHSG
Column: 12967_2015_Article_668.nxml--Protein_name
Caption: approach. In general, about 450 proteins were identified in analyzed serum samples. Levels of 2**3**  Differentiating serum proteinsRatioORM1ORM2SERPINA1A1BGLRG1SERPINA3ADIPOQAFMANGAPOA1APOC1APOC3APOEAPOFAPOMC1SCA1SERPINA6CD14CPCFBC2C4AC4BC5C6C8GC9CRPPPBPAHSGCFHR1GPX3HBA1HBBHBDHPXHGFACMST1HPSERPING1ITIH1ITIH3LBPLGALS3BPPGLYRP2PF4PON1CFPPROZS100A9SAA1SAA2SEPP1SHBGSERPINA7THBS1GCVTN

Genes (59): APOC1, C6, ITIH1, HBA1, LBP, C4A, PGLYRP2, ORM2, HBB, PF4, SHBG, PPBP, ITIH3, C9, MST1, SELENOP, CFHR1, GPX3, THBS1, SERPINA1, HBD, C5, C4B, SAA1, C1S, SERPING1, VTN, APOM, HPX, ANG, C8G, APOF, CA1, A1BG, SERPINA3, C2, AFM, GC, CP, CFP, ADIPOQ, AHSG, APOE, APOC3, SERPINA6, CRP, CD14, SERPINA7, ORM1, S100A9, HP, PROZ, APOA1, SAA2, LRG1, PON1, CFB, HGFAC, LGALS3BP
Column: 12967_2015_Article_668.nxml--Gene_name

Paper: PMC4574216
